Paper: PMC7647984 (part 2 of 6)
Gene lists read by software from the paper's tables and supplementary files (Rummagene). Names were converted to human gene symbols, whatever the organism studied; row order is not kept.

Column: 13238_2020_740_MOESM3_ESM.xlsx-Skin-Gene_Symbol
Caption: Supplementary material 3 (XLSX 1701 kb)
Genes (1062): HCRTR1 ENPP4 CPQ PIP5K1B C1orf185 SNAP25 LDHB ARHGAP20 GNAT3 TNS2 ANK2 STMN2 GNA14 CFAP74 ABCC6 RAPGEF3 TDRP SRPX PIP PLAGL1 TNFAIP6 DNAH6 ACO1 DMRT2 SMOC1 HOXC5 KRABD2 GRK3 MCCC1 LAMA4 FAM13A ADGRF3 CHIT1 ACP2 BRICD5 NNT CETP FCRL6 FAM131B SLC25A33 PODXL2 MAOA SCGB1D4 ITIH5 APOB TPK1 MYO15A KRTAP9-1 FRMD4A CCDC134 SPEF2 DIXDC1 CCNH ACSS2 TEP1 GSC CNIH3 CMBL F10 WNT10B FAM149A EPAS1 DIPK1A PIGZ ANGPT1 TMEM143 RHOBTB3 NPR1 NCOA7 PATL2 C19orf81 TGFBR2 ADH1B MYOC HRCT1 FAM228A EBF3 C7orf33 CTF1 SMIM10 FAM221A ESPNL CEP41 TP53I13 ACADM ACADSB ACSL1 SHH SCYGR5 TBC1D16 DPP4 MT-ATP6 FGF5 MCF2L GPX6 CHPT1 AHSG KCNAB1 VWA8 CAPN2 LRP6 SARDH AKNAD1 CFAP44 KLK4 CYP4V2 RANBP17 ZNF852 CACNG2 BCL2 ACADS EEPD1 ANGPTL8 PEX19 DBI ESR1 MIPOL1 IDH1 TRARG1 ABCA10 MOV10L1 MT-ND6 ERRFI1 LRRC66 RET MYO15B GYPC TPPP SWT1 HOXB3 CELF2 PKHD1 RDH8 SHANK3 TBX5 ABCB1 NSDHL AOX1 ADCY6 PPM1E RHBDL1 TMED5 ZSCAN23 HSD11B2 SRD5A2 RGCC GLRB ELOVL6 PXMP2 TMEM132C ST8SIA2 GHR PDXP MMUT MESP1 CACNA1D HOXB1 EFCAB13 SCUBE3 TTLL7 TTLL10 NID2 LMAN1L CYBRD1 PATE2 SLC17A8 HECW2 MMD PLCH1 TEX29 TMC5 CDO1 NUDT13 MEST SESTD1 WNT2 SMIM10L2B ETFB RASL10B CEP126 ADRA1A RBPJL HSD17B4 OSBPL11 TMEM150B C16orf90 ADGRG7 PECR OR2F1 CCDC7 HAP1 BTNL9 HOXB2 OSCP1 NADK2 ARHGEF15 PRKAG2 CYP46A1 ABCD2 MT1F SNN LIPE SLCO1B1 GCNA DENND4C NMS SAXO1 CHP1 CAB39L ZNF664 SYCE1 CD55 INSYN2A INSIG1 TMEM135 PFKFB1 SLC5A3 FAT3 SIGMAR1 DECR2 ACSF2 SV2B TCF23 NINL DNAI7 AKR1C8 ORMDL3 LPIN2 MGLL GLB1L PPP1R16B CAV2 EEIG2 SCARB1 KCNIP1 MT2A P2RX3 PCSK1 QDPR CCDC126 MMP27 NAV1 CYP4B1 CHST8 HSPG2 FLACC1 C17orf113 PAMR1 CCDC69 ITSN1 SLC29A1 AQP7 RHOQ CA10 IL5 GLYCTK HFM1 PKP2 ALDH8A1 NHERF4 RIT2 CEP70 PRRG1 TEX14 PRSS33 SPRY3 HOXC8 PI15 ACER3 INSYN2B GALNT13 DYNC2H1 C1orf115 TMEM91 NCALD TBL1X TMEM37 IL17RB HPSE2 GNAI1 AKT2 RASGRP2 WDR86 DMGDH FFAR4 CYP4A11 LRRC3 MMP28 GLP2R TLCD2 SLC51A DHRS1 AKR7A2 ENPP2 PCYOX1 NRP1 KRTAP5-3 MAGEA11 KLHDC8A GDA ABCA8 SPTBN1 PTH1R DMRTA1 TIMP4 ACADL GDF5 PEX11A SLC5A8 FAM163B AMDHD1 TPRX1 COL4A1 PALMD ALDOC ATOSA SLC2A12 MRAS CSNK2A2 SCARA5 NFIA PTGFR ANGPTL1 SYBU ANXA1 TRPC4 PCOLCE2 CHGB NPVF BANK1 COL5A3 PLCL1 MARK1 ABCG1 ITGA7 TMEM225B LRP3 PCDH18 LYVE1 AMIGO2 PDZD2 TENM1 LVRN VWDE BRSK2 CDC42EP2 LIFR CDH26 COL25A1 ADIPOR2 GSS MTURN KLF15 CAVIN2 MT-ND4L C2orf72 TMEM244 TDO2 STKLD1 APBB1IP ADGRF5 SCTR DCUN1D4 MOB3C SLC25A1 ZYG11B PPP4R4 AQP11 NMNAT2 SLC25A18 TSPAN15 GSN GRB14 HADH FABP6 GLCE STUM APMAP PNPLA7 TARS3 MPV17L AR FADS3 PCCA HS3ST5 DMTN POU2AF2 EPHX2 HEXIM2 CAT TLN2 SCN3B SYNE3 GJA9 ECHDC3 GALNT15 MCAM PHGDH TMT1B FAHD2A TNS1 HLCS CSAD CFAP77 FAHD2B HSD3B2 ARID3B ICAM5 FGF14 GPD1 MKX TMEM35B ADH5 IGF1 ZNF423 PLAAT3 PLEKHH2 LIPA MPL CCDC30 PRR29 FOXN4 NELL2 LRMDA FGF7 GPT2 TBC1D4 NEK5 BTD NKIRAS1 THRB LANCL3 GLUL ATPAF1 IL16 SCML1 CORO2B GPAM C18orf63 AK9 GFRAL SLC25A21 ENTPD2 TXLNG LINGO4 CHDH HOXB5 G0S2 REN NPY1R CYP4F11 CD1D NRG3 RASGRF2 WASF3 PCBD1 SOX5 SCD MASP1 STK39 MERTK EBF1 ATP23 ACOT6 VEGFA CD300LG WSCD2 TNR OVCH2 DGAT1 VSIG10L2 RGN CLMN DACT2 ALDH1L2 KIAA0408 SLC16A7 CNTFR SPINK8 BLTP3A FGF2 ENPEP PRSS12 LCA5L PIPOX ARMS2 TMCO4 TSPAN6 CS SLC18A2 TMEM212 TAFA4 CLEC4G TECTB PRKAR2B CD81 KCNH4 FAIM ITM2A TMEM53 RMDN3 TEAD2 QPCTL PGBDF NR5A2 ABI3BP CNTN5 IFI27L1 SUOX PTPRG PC EXOC1L MGST1 ERICH3 GBE1 FAM181B LDB2 ARK2C KCNMB3 DACH1 IFI44 MAP9 MTTP HGD ACSM3 HYKK CD36 ADAMTS19 HIPK2 PHF11 FGL1 ZC2HC1B SC5D PLXNA4 WFS1 PPEF1 RGS3 CDKN2C GPR50 MMP19 TAFA2 DZANK1 KCNIP3 UMODL1 GCDH TDRD9 PLXDC1 TDRKH FOXF2 PHACTR1 ABCA6 GABRE CLEC3B FILIP1 EIF4EBP2 LRRC36 CYP2J2 DHTKD1 C3 SLC7A10 SERPINA2 ZFPM2 AGPAT2 BMPER IL31RA SIAH3 KRT84 ACOX2 ACSM5 KCNH3 ADIPOQ KCNIP2 RUNDC3B ADAM22 TBATA HOOK2 EFEMP1 IRF8 KCNB1 ASPH VEGFD ACSS3 SCN1A PTPRF L2HGDH SSTR3 LDHD ALDH1A1 LGALS12 NKAIN3 SLC25A10 LEP LNX1 ALAD FGFRL1 TGM2 ABHD16B CHRDL1 EDNRB AOC2 KCNJ5 CD5L PFN4 ME1 QRICH2 MAGI2 OPHN1 ABHD1 PTGR1 ACAD10 GRHPR MPC1 DCBLD1 CALCRL ABCC11 TTC7B ACKR3 RASIP1 PCK1 S100B FGG PLCE1 AK3 FAM221B GAS2L2 KCTD19 PELI3 BEND2 SLC1A5 KIAA0040 TEKT1 SYN2 GMCL1 MPC2 SYNE1 ADCY5 SHMT1 ZFHX2 SLC6A16 PPA1 TTC36 POU2AF3 PIR MT-ND5 FPGS ZC3H7A PLIN4 TMTC1 CXXC4 MAL2 AGTR1 SLC6A2 KLB ERN2 TP53AIP1 TNFSF9 HCN2 PDP2 SNAP91 ANKRD13B GPD1L MYBPHL CFAP69 RGS9BP PM20D1 GRIN3A TMEM100 CSNK1A1L LRRN4CL TCAF1 YBX2 CITED1 TIMP3 PIK3R1 PAK5 CIDEC RNF157 LRGUK MAK MAS1 NTRK2 PHACTR3 UAP1 TMEM170B NXPE4 PDHX EHD2 HEPH GIPR TCF7L2 FAH HACD2 DOCK11 C7 SCYGR1 SNTB1 TCF15 CES1 RFX2 PTGER3 MATN2 ZBTB16 GYS1 LRIG1 FOXA1 NOVA1 RAB26 SPESP1 CSH2 C14orf180 TTPA HOXD3 B3GNT6 GRP PGD TLE6 CPA2 ECHDC1 THEM4 GOLGA7B SCYGR2 EMILIN2 ALDH1B1 ROCK2 CDON GDPD5 SPOCK3 EPHX1 ADGRG2 AS3MT SRSF5 TFF3 C1orf141 CALB2 MEI1 MME SCUBE2 APEX2 TCAIM MASP2 ABHD15 WNT2B EFCAB3 VLDLR ANGPTL5 GPR155 KRT20 TF ARL14EPL GPM6A CA4 SLCO1C1 APOE TRIM10 CXCL12 ASIP PELI2 FERMT2 EHD1 HSF4 PGCKA1 SLC49A3 SEMA3E TRAPPC3L AKR1C3 CREB5 LRRC34 RETSAT ACSL6 LMNTD1 PTPN4 ECM2 SCGB1D2 GPX3 RTN3 PNPLA2 CLGN TRPM2 HORMAD2 SLC1A3 BCHE VEGFB FZD4 CEP57L1 MOGAT1 ATAD2 POLN SORT1 CADM3 EMP1 HAND1 PLIN1 CTSF SLC6A17 DNASE2 HAS2 ADRB2 TMLHE GLYATL1 OPTC NPR3 MAN1A1 ACBD5 AGMO HIF3A PDE9A SYT17 ADCY10 REEP6 OXCT1 DCDC2B SLC25A30 FABP4 DDR2 CIMIP2C PRCD PPARG PDZD7 S100A4 SCYGR6 AXL NOTCH4 RBPMS2 TCTA AOC3 NAALAD2 FASN NUDT6 ESR2 RBP4 RGS22 KLHDC8B ACACA CPLX2 PPP2R5A GALNTL6 CRELD1 HIRA CYP7A1 ENOX1 ROS1 CXorf65 CFAP43 PHEX SPATA9 ASPA HACD1 GALNT16 PYROXD2 GABRA4 TDRD6 CIDEA BMP6 PDE2A CCDC154 ESYT1 TLCD4 NRIP1 ACAD9 CATSPERT SFXN2 ANKEF1 MYO1A ANGPTL7 KRTAP19-4 STAT5A TPPP3 GPR135 DLD SHBG ADH4 PDE1A SPINK1 ANO6 SLC17A2 NTNG1 EVC2 CATIP DNAAF11 CSTL1 XPNPEP2 CCDC146 SCRT1 CCDC158 HOXD4 NELL1 NACC2 BSG TRHDE OR13G1 PDGFRA HSD3B7 ACAT1 UNC80 CLDN20 ANKRD26 KCP ALDH6A1 FBLN2 FEV TKT MRAP SP9 SIK2 TERB2 GPX4 DGAT2 CPB1 ALDH1L1 SEMA3G SERTM1 ANPEP MGAT3 SLC22A3 TMEM116 REDIC1 SLC19A1 RBP7 TNIP3 CFD GCK TREH PER2 ROBO4 MIGA1 ACOT4 MMP21 MINAR1 ANTXR2 ANO3 CA5B AP1S3 EDN2 ELMOD3 PPP1R14D PTGER2 SCUBE1 SDSL RAPGEF1 GNMT NYAP1 MT-CYB SLC17A7 NAALADL2 MCCC2 GDAP1 ACVR1C MEDAG WIF1 RIMS1 MAGEE2 GFPT2 SPAAR HHIP CCBE1 KLF14 SCN4B CCDC88A GSTM5 MTHFD1 IGSF10 FANK1 VPS13C PDE3B DDHD1 TGFBR3 PTGDS TRH BMAL2 GYG2 SORBS1 ARHGAP21 LPL HACL1 RRAS SCYGR8 ELOVL5 FIGN GPRC5A IHO1 SLC26A1 SIAE AIFM2 PCP4L1 TIMD4 FGA ABCA9 PHLPP2 HAS1 PPP2R1B CTNNA2 ADAMTSL4 HCAR1 GKN1 RABL3 SPAG17 EYS CPED1 IL1RAPL2 SLC5A6 GCAT KIF21A PCLO MYADM RGS9 ABLIM3 LPIN1 TPCN1 KITLG SNED1 LRRC9 COL6A6 AGRP UGT2B4 EXD1 APOL6 GBP2 NR1H3 CAV1 PNLIPRP2 ADRA1B ABCA4 ACACB HSPA12A KATNAL2 NOSTRIN GPC5 SLC16A2 DEFB132 STRADB ADRB1 PRXL2A SGK2 C12orf42 ADORA1 ATF5 CHODL REELD1 CTIF TSHR SLC4A4 BAALC MAP10 ELAPOR2 MYCN TMEM178A HIBCH C1QTNF7 SELENBP1 VILL GPIHBP1 DHRS12 TP53TG5 TMEM120A PITPNC1 LONRF3 CLMP FCER2 TST MSH3 CRISP3 EFNA5

Column: 13238_2020_740_MOESM3_ESM.xlsx-Skin-Gene
Caption: Supplementary material 3 (XLSX 1701 kb)
Genes (1044): CNIH3 KLK4 KRT84 ACER3 NACC2 LVRN RDH8 FOXF2 MTHFD1 VSIG10L2 EFEMP1 ITM2A SLC29A1 ARHGAP20 ADH1B AOX1 REDIC1 TSHR MGST1 EMILIN2 CPA2 TGFBR2 GALNTL6 ACADM SPINK8 STRADB UNC80 HOXB3 EDNRB GSN S100B RFX2 HRCT1 HACL1 RET ADGRG2 MMD MYO1A RETSAT GLCE MT1F ABCA6 HAS2 MAGEE2 AKT2 KCTD19 CHIT1 VLDLR ABHD1 CFAP44 BANK1 PPA1 PCCA FGA DDHD1 CRELD1 ALDH1A1 MAP10 GABRA4 RASIP1 CTNNA2 NOTCH4 DECR2 MYADM ZC3H7A MCF2L PCBD1 ESYT1 CDO1 GPIHBP1 SHBG XPNPEP2 CITED1 ARHGEF15 ALAD PTGR1 MCAM GCAT SNED1 CFAP69 STKLD1 MESP1 C7orf33 TMED5 FAM13A ARMS2 PLAAT3 SPINK1 ACVR1C ECHDC1 KIAA0408 PCYOX1 FGF5 SEMA3G HGD PRSS33 HAP1 LDHB UMODL1 CHDH CYBRD1 GCNA TARS3 ANGPTL8 CS ABCC6 OR13G1 TFF3 CTIF ACP2 GBP2 GHR TCF15 MME STAT5B PRKAR2B PTH1R ENOX1 ARID3B ATP23 CFAP74 GFRAL GNAT3 TRPM2 ITSN1 MARK1 MT-CYB GFPT2 ABCA10 LRRC3 REEP6 HIBCH TMEM120A CATIP CALB2 SMOC1 ALDH2 TAFA2 ALDH8A1 EYS ADRA1B NEK5 RANBP17 CD302 GRP PPP4R4 SPAG17 CFAP43 MPC1 MERTK CD300LG FXYD2 ECM2 ACSL6 TEKT1 ROCK2 NMS SLC25A33 PHACTR1 ANXA1 MMP27 WNT2B GSTM5 NAV1 FLACC1 TMEM132C SCGB1D4 DHTKD1 AIFM2 TBL1X TREH ARK2C PLAGL1 PLCL1 VEGFB HECW2 GDPD5 ZYG11B SLC25A1 FIGN FANK1 FAIM AGRP SELENBP1 PGCKA1 GDF5 IL17RB SPRY3 SYNE3 LAMA4 GLYCTK SFXN2 SNAP91 CEP57L1 LRP6 ABHD16B KATNAL2 CCNH ELAPOR2 TBATA RAB26 FGF7 EHD1 HSPA12A SLC6A2 CCDC154 FCER2 GPRC5A LYVE1 KLHDC8A ADAM22 SPATA9 GRB14 TERB2 DGAT1 CCDC69 ADRB2 HOXC5 TBC1D4 ADCY6 CIDEC BEND2 BTD GPR135 AOC2 MCCC1 CHP1 CHPT1 ACO1 TMCO4 IGSF10 CIDEA TECTB NPY1R LRMDA CSAD RGS9 RMDN3 AK4 PTGER2 HSD11B2 MOB3C SCD SCTR GRIN3A ABCA4 EHD2 BMP6 CYP4B1 INSYN2B LIFR PTPRF EBF1 CSH2 LRRC34 CTF1 DEFB105A SUOX SLC5A6 SIGMAR1 TPPP3 OPTC ACACB HSD3B2 AK9 CCDC146 DENND4C CCDC88A LANCL3 ENPP4 DCBLD1 LIPA LRRC36 OPHN1 GAS2L2 LMAN1L VEGFA PHACTR3 TMEM150B TCAF1 GIPR HACD2 TMTC1 PNPLA7 SLCO1C1 GYS1 ACAD9 FBLN2 NRG3 ESR2 PIGZ AMDHD1 KCNIP1 NKIRAS1 MRAP SOX5 NID2 CCDC158 TTC7B KCP APMAP PLXNA4 TMEM53 SLC6A16 IFI44 ANKRD26 CCDC30 QPCTL CYP7A1 RNF157 CIMIP2C GLRB DNAH6 HOXB2 TRIM10 ACAD10 SC5D DYNC2H1 PLCH1 SRPX INSIG1 ANTXR2 PRCD GABRE ESR1 ALDH6A1 P2RX3 TMEM225B PECR TXLNG LNX1 SLC5A3 WSCD2 EXOC1L CYP4F11 TRAPPC3L ZNF852 SGK2 SLC25A10 SPEF2 TP53I13 ALDH1B1 CFD EEIG2 ZNF66 MRAS SYCE1 CYP4A11 SLC25A18 ROS1 FAT3 PYROXD2 CD1D ABCG1 C1orf115 HOXC8 REN CACNG2 DMRT2 ACADL OSBPL11 PELI3 SLC22A3 ZBTB16 RHBDL1 C16orf90 ELMOD3 HLCS SWT1 TPRX1 FILIP1 OVCH2 GYG2 SERTM1 ANGPTL5 NR5A2 GCK PRXL2A NPR1 CDH26 MAK ACKR3 TTC36 HORMAD2 TNFSF9 FGFRL1 CPLX2 ERRFI1 THEM4 POLN ABI3BP LRRC9 TLCD4 KCNAB1 KLF14 NRP1 FZD4 SPAAR RHOBTB3 HOXB5 GSC MT-ND4L CXXC4 AP1S3 SLC4A4 CLMP BLTP3A YBX2 SMIM10 ITIH5 NUDT13 PTGFR PALMD CHRDL1 COL25A1 BRICD5 TP53TG5 PLXDC1 SLC51A HCAR1 RASL10B CNTFR FGF2 MASP2 CD36 APOL6 ADIPOQ SYT17 LCA5L TPPP MOGAT1 C1orf185 FAM221A CAV1 ENTPD2 FAM163B TRHDE PATE2 BCHE PCSK1 ANGPT1 ST6GALNAC6 ACSM5 EFCAB3 PKP2 ABCD2 BTNL9 RGS3 EXD1 GPM6A ATPAF1 CYP2J2 MOV10L1 DCUN1D4 VPS13C CAV2 PCP4L1 G0S2 POU2AF3 PDE1A REELD1 HAS1 SLC6A17 FERMT2 TPK1 TNIP3 HOXD3 NAALADL2 C14orf180 IRF8 PIP CPED1 COL6A6 NELL2 EBF3 ALDH9A1 LRP3 TTLL7 PIP5K1B KCNIP3 TDRD9 EFCAB13 HSD17B4 NR1H3 SNN MMP19 PIK3R1 TMEM244 MTTP PLEKHH2 DHRS1 ME1 TEAD2 FAM181B GPC5 LEP CAPN2 SCUBE3 HEXIM2 GLUL EVC2 RIMS1 CLDN20 DNASE2 PFN4 TF ADGRF5 PCK1 KRTAP9-1 EFNA5 IGF1 GLYATL1 MT-ATP6 PIPOX TMEM143 AMIGO2 ERICH3 PHLPP2 SHMT1 TLN2 GLP2R TRARG1 SLC5A8 ANO6 TMEM35B TMC5 AK3 KCNIP2 TMEM178A ACACA ACOT4 SNAP25 GNA14 IHO1 SLC2A12 PTPRG FRMD4A TIMP3 MMUT SRSF5 TCAIM NFIA ABCB1 DCDC2B STK39 DACT2 SLC17A2 GPD1L SPOCK3 SNTB1 GPR50 PNLIPRP2 NAALAD2 KLHDC8B GPX3 NTRK2 TDRKH TGM2 RASGRF2 PRR29 NCOA7 ABCA8 CA10 CD5L NHERF4 RHOQ F10 TTLL10 MINAR1 PPP2R1B ALDOC TCF23 BSG ICAM5 ATOSA CXCL12 TNS2 TIMP4 LIPE GLYATL1B MEST ADRB1 DDR2 HHIP C1orf141 BRSK2 QRICH2 CDC42EP2 ABCA9 SIAH3 CAB39L EPHX2 PLIN4 POU2AF2 SESTD1 FABP6 ELOVL5 ADCY5 FPGS TEX14 RUNDC3B FGL1 HOXB1 ACADS ALDH1L1 DHRS12 AS3MT GDA CEP70 CFAP77 ACSS3 ADH5 HOXD4 TMEM212 IL31RA AQP11 C18orf63 ZSCAN23 BMPER SCN3B WIF1 TLE6 SLC7A10 TCF7L2 LPL CNTN5 WFS1 SYNE1 HAND1 HIF3A NOVA1 PCOLCE2 KCNH3 LRIG1 ADGRF3 BMAL2 THRB RIT2 ENPP2 NINL PTPN4 CDON GYPC MPL KLB DMTN TMEM170B TKT ATF5 TNS1 VWA8 APOE FOXN4 MCCC2 TSPAN15 GLB1L EEPD1 RGS9BP PCLO SLC16A2 MAN1A1 NTNG1 MEDAG TEP1 SCARA5 ROBO4 CREB5 FCN2 NPR3 TLCD2 FAM228A ZC2HC1B DIXDC1 KITLG RABL3 LRRC66 DPP4 GSS ACSM3 ABCC11 TDO2 ACAT1 DACH1 GNMT C3 PEX19 MAP9 MYOC GOLGA7B GMCL1 CYP4V2 VEGFD ASPH IL5 AXL WDR86 PAMR1 SLCO1B1 SORBS1 HIPK2 HS3ST5 PIR SPESP1 MMP28 SMIM10L2B MT-ND6 C12orf42 TSPAN6 NRIP1 SEMA3E FASN SLC17A7 NADK2 ADIPOR2 S100A4 LONRF3 EPAS1 PDE3B PKHD1 KLF15 APBB1IP HCRTR1 FABP4 ACBD5 ACSL1 PLIN1 ECHDC3 SCGB1D2 PC COL4A1 DNAAF11 GKN1 KIF21A TRPC4 FCRL6 EIF4EBP2 KCNJ5 DMGDH ACOX2 OSCP1 CSNK1A1L DZANK1 PAK5 ITGA7 MGLL HIRA HSPG2 PLCE1 HFM1 CALCRL GPR155 SCARB1 LPIN1 PDE2A APEX2 ADORA1 NUDT6 TMEM135 C1QTNF7 DOCK11 DBI PPP2R5A TDRP CSTL1 MIPOL1 TNFAIP6 GNAI1 FEV ANKRD13B MEI1 PDGFRA SRD5A2 MKX PRSS12 HCN2 ANGPTL1 ABHD15 SLC49A3 GPT2 FGG SHANK3 HACD1 MAL2 VILL RRAS ADAMTS19 PTGER3 IDH1 PXMP2 ZNF423 DIPK1A PHEX ALDH1L2 PPM1E PI15 MAS1 MMP21 ST8SIA2 HADH WNT10B ATAD2 ANK2 LRRN4CL TMT1B ASPA GALNT15 DLAT TCTA CXorf65 TMEM37 FGF14 ANO3 PDZD7 PHF11 EDN2 ACSF2 PPP1R16B IL16 CAT PTGDS SERPINA2 ACADSB PFKFB1 MATN2 RTN3 DLD CCDC134 CMBL C7 GALNT16 ADH4 STUM TMLHE GPX6 MYO15B PCDH18 RBPMS2 INSYN2A CHGB TBX5 PEX11A GALNT13 TEX29 SCN4B CLMN STMN2 FAM221B CLEC4G CATSPERT TIMD4 CDKN2C HSD3B7 HPSE2 CCDC126 CLEC3B KRT20 B3GNT6 RAPGEF3 DEFB132 CD55 TST MPC2 SPTBN1 TTPA ANKEF1 PDHX PDE9A DMRTA1 TMEM100 ETFB OXCT1 MYO15A RBPJL C19orf81 PDP2 PNPLA2 ADAMTSL4 ZFPM2 NELL1 GPX4 HOOK2 SAXO1 MAGEA11 ZNF664 KCNB1 FFAR4 CPB1 NKAIN3 SLC17A8 CLGN NCALD NSDHL CEP126 AKR1C3 ADCY10 AHSG TAFA4 MUCL1 SP9 SYBU SCUBE1 PPEF1 SLC1A5 MSH3 TPCN1 SIAE SLC1A3 ADHFE1 KIAA0040 RAPGEF1 HEPH PHGDH SARDH ASIP SLC25A21 CAVIN2 HSF4 LMNTD1 MTURN DNAI7 PDZD2 CRISP3 RBP4 MYBPHL NXPE4 SLC19A1 MIGA1 GPAM TBC1D16 CLTRN CADM3 C17orf113 UAP1 SSTR3 GRHPR ADRA1A BCL2 MASP1 ESPNL DGAT2 ORMDL3 C2orf72 ADGRG7 ACSS2 MYCN NMNAT2 QDPR BAALC L2HGDH WASF3 IL1RAPL2 FADS3 KRABD2 KCNMB3 CTSF PRRG1 PPARG GBE1 IFI27L1 AGPAT2 APOB WNT2 LINGO4 TP53AIP1 PRKAG2 LPIN2 CPQ LRGUK MGAT3 SORT1 PDXP PELI2 LDHD CETP EMP1 PM20D1 LDB2 RGN SYN2 CCBE1 ARHGAP21 HYKK TENM1 SLC26A1 GCDH NOSTRIN SLC16A7 MT-ND5 CHST8 TDRD6 COL5A3 PER2 SV2B ACOT6 GPD1 CORO2B CHODL CA5B FAM149A FOXA1 GDAP1 CEP41 AGMO FAH SCUBE2 PODXL2 AKR7A2 PGBDF LGALS12 NPVF RASGRP2 RGS22 MAGI2 CELF2 TNR SDSL CYP46A1 SIK2 NNT PGD SCML1 TGFBR3 SCN1A AOC3 ANGPTL7 ANPEP SLC18A2 ZFHX2 KCNH4 SCRT1 RGCC ABLIM3 CSNK2A2 CES1 FAM131B CD81 PITPNC1 RBP7 SHH PATL2 CACNA1D EPHX1 PALM2AKAP2 AGTR1

Column: 13238_2020_740_MOESM3_ESM.xlsx-Small_intestine-Gene_Symbol
Caption: Supplementary material 3 (XLSX 1701 kb)
Genes (179): CAMP MESP1 MT-ND6 SACK1B SAG GUCA2A CTHRC1 MNDA IL13RA2 GUCA2B FAM228A CIDEC ESM1 TMIGD3 RP1L1 NMU CYP4F11 PKLR AQP7 ABCG8 PAGE1 ZNF683 CCR3 ADGRE3 JAML CYP17A1 CDKL2 GHRH FBXO27 CYP2B6 SPATA3 TRPM6 WIF1 LILRA4 AMBN CCDC152 SLC34A3 GHR DSC3 LPL TBX10 PLG PRG3 RBP4 G0S2 FOXI1 SLC19A3 KLK10 CGREF1 INHBA EPO PADI4 ANGPTL7 HLA-DQB1 ANKRD22 ASPDH TRARG1 ADH6 LIPE CMA1 C8G KLRG1 GIP FOSB CTSG DHRS2 FABP4 SSTR5 LYVE1 TERB2 SLC30A10 TFF3 GJB6 AMDHD1 CPQ NKAIN4 VIP PRTN3 KLRC1 KLRD1 F13B CLEC7A CSTL1 TMIGD1 S100A8 TRIM60 ABCA4 GCKR PCK1 GPT MAB21L3 PNPLA2 TMEM215 LEP MAOB CCL20 S100G HLA-F TLR8 S100A9 GSG1 ADH4 CIDEA NTS CCNA1 RASD1 NRG2 OXER1 HK3 ADIPOQ ANGPTL8 AOX1 GSTM1 CPVL MOCS1 CGA TRPV6 MME WNT2 CCL18 CAPN13 SLC46A1 C2CD4C ABCG5 LCN2 BATF3 ATF3 CSH2 CST3 AVP FGL1 CDH16 LACRT BPI GBP2 SLC25A45 CLCA1 AQP10 PPARGC1A CD300C TCF23 DHRS9 GPD1 SLC22A31 HEATR9 DKK4 CEACAM8 CRYM ANPEP FOS FCRL6 TRPV5 IL18RAP GSTM5 IDO1 CKM ABHD1 ALDOC PTCRA DDC GALR2 PEX11A C14orf180 AZU1 KLK4 PFKFB1 RGS18 PLIN1 SLC51A S100A3 MPO DNASE1L3 FCER1A CLC MRO ASPHD1 TNFSF10 KCNJ6 CDH15

Column: 13238_2020_740_MOESM3_ESM.xlsx-Small_intestine-Gene
Caption: Supplementary material 3 (XLSX 1701 kb)
Genes (180): CRYM CGREF1 SPATA3 CCDC152 BATF3 KCNJ6 PKLR CTHRC1 KLRC1 GHR TMIGD3 CD300C ASPDH PRG2 S100A3 LYVE1 MAB21L3 CAPN13 S100A8 GPD1 CCL18 PADI4 TRIM60 NMU TRPV6 CEACAM8 AZU1 AMDHD1 TRPM6 CYP2B6 FAM228A RP1L1 ALDOC HEATR9 SLC19A3 NTS CCR3 BPI CTSG RPS26 MESP1 CAMP WIF1 KLK4 PLIN1 ANGPTL8 DDC SLC25A45 DHRS9 PFKFB1 SLC34A3 CCNA1 CYP17A1 CYP4F11 SLC30A10 KLRG1 DSC3 RGS18 AMBN CSTL1 DHRS2 GUCA2A CPVL MT-ND6 MNDA CKM CDH15 CLEC7A HK3 IL13RA2 GUCA2B WNT2 GJB6 NKAIN4 CMA1 CIDEA ANPEP TCF23 IDO1 TMIGD1 PNPLA2 PAGE1 CCL20 GSTM5 ADH4 DKK4 PLG SSTR5 ADIPOQ FOS CLCA1 MPO TLR8 SLC22A31 C8G GALR2 TRARG1 FGL1 RASD1 MAOB S100A9 JAML MME C14orf180 DNASE1L3 TERB2 AQP10 TFF3 GSTM1 G0S2 S100G AOX1 ANGPTL7 PRSS51 FBXO27 AVP OXER1 CDH16 ABCG5 LILRA4 ANKRD22 CPQ INHBA PPARGC1A KLRD1 FOXI1 LIPE ESM1 GBP2 C2CD4C FOSB MRO TBX10 GIP GHRH ZNF683 ASPHD1 FCER1A GCKR GSG1 TNFSF10 KLK10 LACRT SLC46A1 TRPV5 CGA SAG IL18RAP NRG2 RBP4 TGM3 PCK1 SLC51A PRG3 VIP FCRL6 ADGRE3 LEP FABP4 PEX11A ABCG8 MOCS1 ADH6 CDKL2 ABCA4 LPL LCN2 TMEM215 PTCRA EPO CST3 ABHD1 F13B GPT ATF3 CSH2 PRTN3 CLC SACK1B CIDEC

Column: 13238_2020_740_MOESM3_ESM.xlsx-Muscle-Gene_Symbol
Caption: Supplementary material 3 (XLSX 1701 kb)
Genes (955): HCFC1R1 SERTAD4 CHD3 CHST3 OSR1 FBN3 ISLR2 EMP3 PROK1 MYADM ZMYND10 ANKDD1A RASGEF1B RASSF2 CCL2 NRSN1 SERPINH1 KDELR3 THEMIS2 CDK6 TLL2 ST6GALNAC3 TUBA4A GDF10 PKIB NINJ2 RGS1 MPV17L TMC5 DKK3 SEMA3D ABCD2 TFEC THY1 RBPJL CDKN2C GALNT9 PENK LRRN2 CYP27C1 TMED3 SUSD1 TPBG AXL FLACC1 F10 PVALB CBLN2 CYP21A2 STAMBPL1 ATF3 NXPE3 KBTBD11 LRRC73 MS4A4A CPA5 ADGRG3 MYBL2 WEE1 FNDC1 C1QTNF4 KIT PSPN PTGIR LRRC4C TGFBR3L LMNA SLC16A13 COL6A3 CRHR1 CSMD2 CCN2 CPQ NR4A1 ADGRA1 CDR2L CD209 DLGAP2 CCL22 GAL MOXD1 FOSL1 HK2 ADTRP ADH6 LRRTM4 KLHDC8A MSANTD1 RHBDL3 ST14 LPIN2 PALD1 DNASE2B FCRLA RBM47 ATP10A HAS3 CDK2AP1 TAF1B JDP2 A3GALT2 LIX1 WSCD2 SERPINE1 MYMX RBP4 SLC15A2 DHCR7 MPO APOC3 TFF1 TPSD1 SUOX G6PC1 FGL1 PSD3 TACC3 RGR HTR2A UNC5B PGC DUSP1 ADCYAP1 HLA-DQB1 RSPO2 MYRFL PI16 APOA2 EGR3 RNASE6 SPAG17 GALNT14 CLSPN SCNN1D S100A10 SEZ6 LXN MND1 CST3 TROAP COL4A2 PGF KIF18B ISOC2 FBN1 IGFBP1 EGR1 FGF18 PIWIL1 NFKBID FOXO6 CSRP3 LHFPL2 COL1A1 CKAP2 B3GNT9 PASD1 MS4A6A RET LYVE1 CCDC83 REPS2 SYNGAP1 DKK4 PLXDC2 CEP55 EVC SCARA5 SLC10A2 IGFBPL1 GBP2 AGTR2 RIIAD1 TIPE1 OSBPL10 CCDC33 MSX1 CAMK2N1 CAPN6 MAP1A THBS4 HPX SIGLEC11 KCNK1 LRRC3B COL11A2 DIPK1C CCL18 SERPINA11 LRATD1 GALNTL6 CER1 RAB26 ADAMTS8 NTNG1 SH2D1A RRM2 CELA2B TIMD4 MUC6 AQP6 SCML4 PPIC TMIGD3 UBASH3B SNX21 BBS5 PLPP5 ASTN1 FCER1A ESCO2 CD276 FOSB ATP13A4 SLC17A9 ACTC1 ATP4A DLK1 CREB3L1 GCAT ADAMTS9 PIEZO2 FMOD CD4 PIMREG CPA3 FBXL13 CDR2 LDLRAD4 DACH1 HPDL MKX NOS2 KCNE3 LDLR DCC NUCB2 GPR137C CYP2C18 ZNF385D BASP1 PVALEF PTN PBK CAMKK1 MFAP2 PEG3 MAK CHAD POU1F1 SPRY4 NT5DC2 TXNDC17 HUNK NUDT14 CMKLR1 EFCAB13 HMOX1 EAF2 GRM8 MYCL DSG2 RBP1 TGFBI IMPG2 TSACC WDFY4 CDCA5 S100A3 NFATC2 MMP27 TOP2A GAS2L1 FOXM1 ALDH1L2 PRG4 SNX33 OLFML3 ECM1 KERA ASPM HSD11B2 ADCY7 ATRNL1 KCNIP1 KIF11 CENPW ANXA1 CLMP APCDD1L SACK1D SPATA3 FOS STEAP2 ZDHHC24 VIPR1 HEYL IQGAP3 CETP FAM216A CSTL1 CACNG7 SDK1 APC2 CD248 DPP4 OPN1SW ACOT11 TEX26 LPAR1 ADAMTS17 PLPPR5 CACNG4 PXYLP1 SLC51B PON1 ODAD3 TAGLN2 CD101 GAS2 SSC5D NLRC3 ROBO1 PLEKHH1 STARD4 GLYAT LIPF TBXA2R ANGPT4 CLIC1 KIAA1755 KIAA0040 SYNJ2 TXNDC5 ADAMTS4 CCDC80 CD14 TMEFF2 E2F8 H1-8 LRRC25 KIF15 ADGRG2 LOXL2 EPHB3 FNDC7 TPPP HRG PLA2G2D CD300E DNAH8 MMP23B SLC2A13 ADAMTS15 C16orf90 ALDH1A2 GPR161 GPX8 E2F1 TRIM47 RBFOX3 ANXA2 PAH OTUD1 MXRA5 NCAPG COLEC12 TAC1 DRC11 ERFE PDGFRL B3GNT7 DNM1 EFEMP1 TMEM70 PLPPR4 UGDH BHMT2 ANGPTL1 CRYAB PHYHIP TFCP2L1 ANGPTL5 CAMK2N2 RGS13 TMEM236 SCARA3 GAP43 TIPE3 WDR62 TG MAP1B PXDN NEIL3 TANC2 CD68 CRELD2 KLF4 HPGDS CD44 TMEM121 COL3A1 GNA15 BPIFB3 IL21 HSPB1 DNAJA4 PPM1H CFHR5 ALOX5 THBS3 MUC1 TRAM2 AQP10 KCNH5 AMBP GLIPR2 COLGALT2 ADAMTSL3 FRMD6 FAM135B FAIM2 TMSB10 PDE1A HACD1 NECTIN1 BTG2 IGSF10 CD163L1 BCL6B ZNF365 EZR GPR162 STK32B ASPDH NMRK2 APLNR PLXNC1 SDC2 ASAP2 AFF3 UGT2B4 MYO5C TTC7A ENTPD7 BDKRB2 CGREF1 PCOLCE2 KLHL4 ACTL10 LRRC75B FOLR2 ITGA11 UCHL3 VIT GALNT6 NAALADL2 FAT2 TEX29 IRF8 COL5A1 SGO2 SPATA20 ARSI ANKRD2 ALOX5AP TIPE2 IHO1 GJD3 HOOK2 MYO7A MKI67 SERPIND1 PANX1 MAL2 IL7 LRRC17 SLC37A2 ITPKB C11orf52 HK3 RCOR2 TWIST1 NMNAT2 PLEKHN1 HAS1 TIMP2 ABCC6 TBXAS1 GXYLT2 CCN3 CYP19A1 CPZ AKNAD1 STAC2 CENPF PTPRR MFAP5 TICRR DLL4 SEC24D CHPF CLEC5A PDIA4 GKN1 RASL10A FKBP11 POC1A COL8A2 SPSB4 LMX1A HDDC2 SETD9 ANKS1B CKAP4 HYAL1 ALB CDCA3 DIAPH3 SLC22A1 NSG1 JHY CYS1 ENDOD1 CBARP AQP3 CFAP74 SPEGNB GPNMB TMEM92 TNC DENND2A C1QC SH3GL3 ASPN GNAL NCBP2AS2 C1QTNF2 PPP1R14C GASK1B MMP19 SPATA2L TCEAL7 CCL21 ST8SIA4 CAPG RAB27B INHA EGR2 ENPP1 COL6A1 PTAFR IL2RA FLVCR2 INPP5J NPTX1 RENBP SCARF2 CD83 TP53I11 TBC1D1 ITIH4 PLXDC1 BMAL2 ADAMTS2 ADAM22 FKBP7 SYNGR4 CMA1 UQCC2 MYOC SEZ6L2 COL7A1 SREBF1 CD163 INHBA CRABP1 NAP1L3 TTYH3 FBN2 B9D1 C3orf70 SKA3 GRIA3 F2R RARRES1 LMO1 TMEM74B PIK3CG DPF1 ABCB11 OTOF FHDC1 GPRC5A CXCL11 FAP PTCHD1 ITIH1 KISS1 LOXL1 N4BP3 ADAMTS7 SCNN1B PRKAR2B NTM TMEM229B ADAMTS16 AHSG TMEM244 HLA-DOB PXDNL KIF20A KCNQ1 DUSP6 FUT7 E2F3 IL16 IER5 ITGBL1 C1QL1 CPXM1 ISM1 PKMYT1 FGF12 RFLNB CPA2 BOLA3 SHANK1 SRPX2 NUDT8 PCNX2 TCEAL9 LUM TSPAN33 DAB1 KCNF1 ITM2A CMKLR2 NALF2 CYP2E1 PTGER3 VASH1 VASH2 SLC38A8 DZANK1 STMN2 CPA4 GIPC3 C1QTNF6 NCALD NEU4 TMEM150B NID2 DDO CERCAM ADAMTS19 PARD6A CDCP1 ITGAM PRRX2 MYBPC3 OCA2 FSTL1 PLAU TTPA COL6A2 DBN1 S1PR2 PDPN PLEKHD1 SERPINB8 MLC1 PPP1R16B FSD1L TNFAIP6 PLAC9 SLC6A11 CTSK SYT8 CLEC3B SAMD11 ASIC3 RGS16 GPR153 CGNL1 IER2 ST8SIA2 MEDAG NECAB2 HTRA1 FUCA2 MAPK6 ARHGAP11A TTR MYLK4 TIMP1 SAMSN1 PMEPA1 ALDOB USH1C LAMC3 HACD4 CITED1 FBLN7 MEST DLGAP5 FCER1G LRRC55 LASP1NB EXO1 DYRK3 KRT36 EFR3B KCND1 AJAP1 FTCD H2BC21 JAZF1 CCDC40 GAL3ST3 CYP2S1 SLFN11 MMP16 MOK ADAD1 DCHS1 GABRG3 USP31 RFX2 LRRC4B SACK1E ZFHX2 CIMIP2C SOCS3 ITIH5 BBOF1 CDC6 DNAH5 COL1A2 KLRG1 XIRP1 IFI30 TSKU C6orf132 MAP6D1 GALNT12 IL31RA TRPV4 FAM151A FKBP6 GAS7 EMILIN2 STC2 CD5L FN1 CEP126 CCDC28B IDI2 ELOVL2 C14orf132 ACKR2 HYAL3 ACKR4 PCOLCE COL12A1 FGF16 TLR4 CDX1 PDE1C RTKN2 SLC4A8 WNT4 KIRREL3 INSM1 TUBB2B LYSMD2 PDLIM4 CTHRC1 PI15 KCNAB1 PTGES EFNA2 UHRF1 CHST15 ADAM12 F13A1 ABCG4 MTCL1 ST6GALNAC5 TPPP3 VWC2 IFFO2 LPAR4 CA13 SLC7A1 CD200R1 ARMH4 MMP3 CNTNAP2 TMEM45A SPINK1 QPCT MRC2 PLG NEK2 AGXT PYCR1 MELK CFP OXCT1 GPX7 LRTM2 STXBP6 CORO2B ALDH8A1 MIIP IL33R TOGARAM2 PLPP2 FGB CA7 OLFML2B TFF2 PTPRO SLC1A7 MAB21L1 IRAK1BP1 MS4A2 EVC2 NELL1 C1QB TTC24 FAM180B CLSTN2 CIMAP1D LRIT1 PAQR9 SPC25 ESM1 FGA PTHLH LGALS3 ADAMTS14 SLC41A2 HSPG2 C19orf38 LRRC66 PAMR1 TUBB2A EMP1 MBL2 APBA2 HDC FAM81B CYBB MRC1 ABCB9 NTN4 GALNT16 VSIG4 HAS2 FREM1 ALLC ORM1 PDE10A ANLN CA12 COL4A1 DNAI3 RAB43 RHEX ARSG CHGB SPARC FAM78B ANXA5 CFAP90 DPYSL3 LAMB4 LSP1 IL17RD DMRT3 QPCTL AOAH OIT3 GLIS2 ACOT7 GALNT13 TRH MILR1 CDC42EP2 WNT2 CLEC4G DEPDC1 ELOVL4 IL12RB2 GSTA3 CRABP2 COL24A1 P4HA2 SIGLEC10 FABP3 SLC25A29 C8B ORAI2 BRINP3 LRRC8B ARPC2 SGO1 PRKAG3 GALNT5 SGMS2 C1orf54 WNT10B GPSM2 METRNL LHX2 NYAP1 RCN3 CCK SOAT2 NUF2 TCEAL5 COL5A2 BMP5 IL18 GFPT2 THBS1 PHLDA1 S100A4 SAPCD2 DIAPH1 NPR3 PROCR SHBG IL10 ADAMTS12 EPO TMEM178B VCAN BIRC5 CENPM STAB2 PPEF1 FRMPD4 FAM171B SLC2A6 PTGS2 S1PR3 CCNB2 HSPB7 DUSP10 DDR2 CPA1 CLMB

Column: 13238_2020_740_MOESM3_ESM.xlsx-Muscle-Gene
Caption: Supplementary material 3 (XLSX 1701 kb)
Genes (945): CCDC83 SSC5D ITGA11 TMC5 MYBL2 NELL1 DLGAP2 DDO TMEM70 TRAM2 ADAMTS2 APBA2 NTM RNASE6 PSPN SACK1D GBP2 TLL2 MSANTD1 HACD1 ELOVL2 LDLRAD4 F2R CSMD2 NECAB2 LASP1NB TTC7A LSP1 SLC7A1 THY1 TUBA4A MIIP KLHDC8A AFF3 PAH KCNQ1 HCFC1R1 CRELD2 GASK1B RGS13 FGF12 GXYLT2 STEAP2 CLSTN2 GPSM2 CD276 USH1C LRRC17 FOSB ADAMTS7 S1PR3 SDC2 ABCG4 RBPJL RBP1 HAS1 FBN1 EFCAB13 SOAT2 ESM1 FHDC1 LUM PI16 LPAR1 CERCAM CDC6 FAT2 TTC24 ACTC1 LOXL2 ALDOB PPIC CD68 CHPF PLA2G2D KLRG1 CORO2B COL3A1 ISM1 CLEC4G CPQ MAP6D1 ANKS1B PXDNL AMBP GAS7 PDE10A MAPK6 UNC5B FAM216A REPS2 TFF2 C1orf54 TMEM45A FAM171B RBFOX3 ESCO2 CA13 CLMB PIMREG TACC3 DDR2 AHSG NUF2 AGXT SLC1A7 MYOC CAMK2N1 KIAA0040 IRAK1BP1 ADAMTS9 WNT4 TPPP3 SPC25 STMN2 ANGPTL1 PDGFRL ATRNL1 EGR1 RAB27B S100A4 LOXL1 HK2 NEU4 OIT3 ITIH4 EFR3B ADCY7 DNAI3 PIEZO2 TIMP2 MYBPC3 DEPDC1 GALNT9 SPAG17 COLEC12 ANXA2 DIPK1C KBTBD11 GPX8 RHEX FOLR2 PVALEF AJAP1 COL1A2 HSD11B2 DUSP10 PTGIR ODAD3 KRT31 SLC37A2 COL8A2 HSPB1 TMEM92 NLRC3 CIMIP2C DYRK3 BMP5 ANXA1 LYSMD2 ADAMTS15 FAM81B STC2 SYNJ2 COL12A1 LRRTM4 PLXNC1 PDE1C C19orf38 RAB32 SPATA20 CHD3 PTGER3 BBOF1 CAMK2N2 NEIL3 ATP13A4 MRC1 FSTL1 KISS1 TFCP2L1 AQP6 SNX33 BPIFB3 NR4A1 OCA2 STAC2 RENBP TMEFF2 TOP2A TMEM121 CCK TGFBR3L TBXA2R KIRREL3 FKBP7 CDC42EP2 MKX SERPINB8 ISOC2 OTOF PCOLCE MMP16 CDX1 SLC22A1 TUBB2A VCAN SCNN1D TLR4 EFNA2 ASPM IFFO2 EPO CD163L1 PANX1 CEP55 CRYAB ADH6 ASPN LXN IDI2 CPA2 ABCD2 NCS1 SLC4A8 ANGPTL5 LDLR FAM135B SERPINE1 GNA15 HUNK CA7 TANC2 EZR GPR162 CRABP2 ECM1 TAGLN2 FGF16 CFAP90 KIAA1755 LGALS3 LRRC55 INHBA TFEC ENPP1 SHANK1 S100A3 MOXD1 MS4A6A FSD1L IL10 MAP1B SLC51B PHLDA1 HACD4 ST6GALNAC5 XIRP1 CD163 STXBP6 DIAPH1 FUT7 RASL10A SPATA3 CYP27C1 ITM2A CRABP1 COL11A2 LRRC25 CDCP1 C6orf132 SLFN11 WNT2 MLC1 KIF18B HMGB3 KCNIP1 PDPN CDK6 WNT10B CSTL1 CYBB C1QL1 C1QTNF4 TWIST1 CYS1 IER2 ALOX5 DPYSL3 ORAI2 SH3GL3 MFAP5 COL6A1 MYCL EMP3 GALNT12 SUSD1 DKK4 CCNB2 HPX VASH1 RCOR2 ASPDH GRIA3 RAB26 CD44 KDELR3 CDK2AP1 EXO1 PLPPR5 RNF43 SKA3 ANKDD1A DPP4 OLFML3 PAQR9 EPHB3 BASP1 RARRES1 HTRA1 DLK1 RCN1 FCER1G LYVE1 SREBF1 MFAP2 CMKLR1 S1PR2 ALOX5AP AXL PPEF1 ADAM22 CLIC1 DNASE2B PTPRR SGO1 VWC2 C1QB TTR CENPF TCEAL9 FAIM2 CMKLR2 B3GNT7 PLEKHH1 IL18 VSIG4 ORM1 CDCA5 ADTRP PLG TMSB10 IGSF10 FCRLA BHMT2 KCNE3 ASAP2 FRMD6 MYO7A KIF20A PLEKHD1 COL5A2 PBK PSCA MYMX THBS4 CITED1 GPX7 CENPW C1QC APCDD1L CFHR5 NCAPG GAL CACNG7 PDLIM4 EFEMP1 LRRN2 LRRC73 MND1 CREB3L1 NUCB2 NEK2 CGREF1 RBM47 SLC16A13 BDKRB1 TAC1 CAPN6 FXYD2 ITPKB SPSB4 CLSPN KCNH5 SLC17A9 MILR1 FOXO6 GLIPR2 CKAP4 CPA4 SCNN1B MEDAG FCER1A CYP2E1 OPN1SW FGB C1QTNF6 CD300E OLFML2B IL17RD GALNT5 DLL4 RSPO2 B9D1 PHYHIP WSCD2 RHBDL3 ACOT7 CMA1 SERPINA11 CIMAP1D UCHL3 LRTM2 JDP2 PLEKHN1 INPP5J ACOT11 F10 RGR CDCA3 CCL18 RBP4 CCND2 GIPC3 DZANK1 TROAP DNAJA4 SEC24D CER1 NALF2 NUDT8 MMP23B PXDN CGNL1 PALD1 RRM2 GPNMB NCALD SYNGAP1 ZMYND10 GPRC5A FREM1 KIF15 SPARC DRC11 KCNAB1 FOXM1 PTGS2 PCNX2 DMRT3 EGR2 PEG3 FGL1 JHY JAZF1 ALDH1L2 HYAL1 LHX2 ST14 ADAMTS4 EMILIN2 SH2D1A FAM78B DUSP6 SEZ6 ASTN1 CA12 IL31RA MAB21L1 PTPRO MAP1A MAL2 HLA-DOB QPCTL PIK3CG MYADM VASH2 TPSD1 APLNR CD101 VIPR1 MSX1 ADAMTS8 DCHS1 GAL3ST3 CCL21 SHBG GRM8 IGFBP6 E2F1 POU1F1 LRRC66 HEYL DNM1 PDE1A PDIA4 ALDH1A2 ISLR2 FLACC1 PTGES LPIN2 ADCYAP1 ANGPT4 IER5 SERPINH1 ZNF365 ADGRG2 AQP3 ATP4A NPTX1 TICRR SCARA5 F13A1 CYP2S1 RASSF2 OTUD1 IL33R E2F8 GAP43 CCDC80 NID2 LIX1 DIAPH3 PTAFR ALLC TOGARAM2 ALB FKBP11 SYT8 HAS2 GLIS2 OXCT1 TMEM150B CHAD NTNG1 HAS3 OSBPL10 HPDL KLHL4 CACNG4 MKI67 BMAL2 ADAM12 CSRP3 GABRG3 NSG1 LRRC4B RCN3 BRINP3 NMNAT2 STAMBPL1 ST8SIA2 FNDC7 HPGDS ADAMTS19 ITIH1 IRF8 TGFBI SIGLEC10 SAPCD2 C11orf52 COL7A1 PSD3 CAMKK1 SRPX2 DNAH5 DSG2 C16orf90 ELOVL4 GKN1 FBLN7 PLXDC1 KIF11 PENK MMP27 EGR3 ACKR4 BOLA3 IL2RA EVC IL16 CD83 MYO5C POLD4 LHFPL2 ACKR2 FKBP6 SPATA2L MS4A4A COL5A1 CFP CTHRC1 PRKAR2B FN1 NOS2 FLVCR2 TP53I11 BCL6B MS4A2 POC1A PON1 MBL2 CXCL11 COL4A1 SEMA3D GJD3 ITGBL1 MPO GNAL GAS2 PROK1 LIPF SPINK1 IFI30 ADAMTS17 GFPT2 SLC38A8 DLGAP5 ATP10A FMOD CCL2 APOC3 PAMR1 DBN1 TBC1D1 ABCB11 NINJ2 HK3 FABP3 RIIAD1 HDC ZFHX2 WDR62 RET MUC6 INHA PKIB HSPG2 A3GALT2 TMEM74B MMP19 KRT13 IL12RB2 IHO1 ATF3 PTHLH FGF18 CHGB FBN3 IL21 NXPE3 TXNDC17 ACTL10 SNX21 COL24A1 WEE1 CD248 SLC15A2 PLAU PGC KRT36 FOS KLF4 TAF1B ENTPD7 HMOX1 GPR137C NUDT14 NRSN1 CDR2 RFX2 C3orf70 IL7 GDF10 SAMSN1 B3GNT9 APOA2 WDFY4 IGFBP1 PMEPA1 ST6GALNAC3 SOCS3 TMED3 COL4A2 DENND2A STARD4 GALNT16 BBS5 NTN4 H1-8 TBXAS1 C14orf132 PLPPR4 CKAP2 ABCC6 NUSAP1 ZDHHC24 PVALB CPA3 ARMH4 MELK SLC10A2 TEX29 TTYH3 DHCR7 SCARA3 PPP1R16B MYRFL LPAR4 TFF1 TCEAL5 MUC1 NAALADL2 DPF1 GLYAT MRC2 TIPE2 CTSK PRRX2 AGTR2 PLAC9 LMX1A CD14 ASIC3 HDDC2 ADAMTS16 QPCT CPA5 FNDC1 PXYLP1 GALNTL6 TMEM236 TMEM229B TIPE3 RGS1 FBXL13 TXNDC5 GCAT CCN2 DAB1 TEX26 PROCR STK32B ARPC2 VIT RAB43 HOOK2 IGFBPL1 TIPE1 P4HA2 KERA PI15 TIMD4 PKMYT1 MEST CYP21A2 STAB2 GALNT14 MTCL1 PLXDC2 CPA1 CDR2L CELA2B RPS26 NPR3 LRIT1 RGS16 APC2 HSPB7 ANLN SEZ6L2 ROBO1 TMEM244 NFATC2 LRATD1 FAM151A ANKRD2 PTCHD1 CCDC40 PTN CEP126 E2F3 FBN2 CD5L SLC2A13 EMP1 COLGALT2 ADGRA1 INSM1 FAM180B TIMP1 HRG GAS2L1 IQGAP3 CENPM UHRF1 ITIH5 CHST3 COL6A3 SCML4 CBARP SYNGR4 SCARF2 ST8SIA4 CCL22 TCEAL7 NFKBID LRRC3B SLC25A29 TMEM178B TSKU HYAL3 C8B KCNK1 TG TPPP MYLK4 LMO1 ADAMTS12 SPRY4 ITGAM ABCB9 SLC2A6 CAPG CPZ G6PC1 UBASH3B FAP NMRK2 GALNT6 TNC SDK1 LMNA CDKN2C CETP USP31 BTG2 PRG4 SLC41A2 FRMPD4 UGDH DUSP1 CLEC3B DCC DNAH8 LAMB4 AOAH SERPIND1 CPXM1 ARSG SERTAD4 CLEC5A MMP3 RTKN2 SGO2 PGF ANXA5 KIT TRIM47 PASD1 FGA NT5DC2 ADAD1 TSPAN33 CLMP CBLN2 TMIGD3 CST3 SUOX DKK3 IMPG2 N4BP3 CHST15 GALNT13 ERFE CNTNAP2 KCNF1 S100A10 ARSI GSTA5 ADGRG3 SLC6A11 MICAL2 THBS1 CD4 SETD9 GPR161 NCBP2AS2 DACH1 LRRC4C THEMIS2 PPP1R14C AQP10 FOSL1 PPM1H EVC2 PRKAG3 NECTIN1 GPR153 COL6A2 OSR1 MXRA5 ZNF385D ADAMTS14 SIGLEC11 MAK TNFAIP6 PYCR1 RASGEF1B CYP19A1 EAF2 COL1A1 C1QTNF2 THBS3 CCDC33 LAMC3 PCOLCE2 PIWIL1 TTPA FUCA2 KCND1 SACK1E CFAP74 SGMS2 FTCD ENDOD1 RFLNB MOK PLPP5 ALDH8A1 HTR2A CD200R1 PARD6A TPBG CCDC28B
